Paper: PMC12408843
Gene lists read by software from the paper's tables and supplementary files (Rummagene). Names were converted to human gene symbols, whatever the organism studied; row order is not kept.

Column: 41398_2025_3573_MOESM2_ESM.xlsx-DEG-Genename
Genes (488): ABHD15, ACCS, ACER2, ADAM12, ADAMTS7, ADARB1, ADGRG6, ADORA2B, ADTRP, AFAP1L2, AHR, AICDA, AKAP6, ALOX5AP, ALOXE3, AMBP, AMIGO2, AMOTL1, AMZ1, ANGPTL2, ANK3, ANKRD61, ANKRD9, ANO5, AP3B2, AQP9, ARHGAP22, ARHGAP42, ARHGEF28, ASCL1, ASGR1, ASIC4, ATP10B, ATP7B, AXL, B3GNT8, BAIAP2L2, BASP1, BCL11B, BCL2L10, BDNF, BEX5, BMP4, BPIFC, C1orf210, C5AR1, CA11, CA4, CACNA1A, CACNB2, CACNG5, CALD1, CALHM1, CAPN8, CASR, CBS, CCDC40, CCDC9B, CCL22, CCL25, CCR4, CCRL2, CCSAP, CD2, CD302, CD84, CD8A, CD9, CD96, CDH13, CDKL5, CFAP263, CHDH, CHIT1, CHST1, CIITA, CILP, CLC, CLCA2, CLDN10, CLEC11A, CLHC1, CLIP3, CMKLR1, CMTM7, COL14A1, COL1A2, COL5A2, COL8A2, COPZ2, CORO2B, CPM, CPNE4, CR2, CREB3L1, CREB5, CRIM1, CSPG4, CSRNP3, CSTA, CTBP2, CTSF, CTTN, CX3CL1, CXCL12, CXCL3, CYP1A1, CYP1A2, CYP2D7, CYP4F12, CYRIA, CYSLTR2, DAAM2, DCHS2, DDAH2, DENND11, DENND5B, DGAT2L6, DGKI, DIP2C, DLL3, DNAH14, DNAI3, DNLZ, DPY19L2, DPYD, DPYSL4, DSCAML1, DUSP6, ECE1, EDARADD, EDNRA, EEIG2, EGF, EIF3CL, EMP2, ERICH3, ERRFI1, ETV5, EXOC3L4, F5, FABP3, FAM13A, FAM174B, FAT1, FAXDC2, FBP1, FBXW10B, FCER1G, FCGBP, FCGR2A, FCGR2B, FES, FGF22, FHOD3, FLT3, FOXC1, FRAS1, FREM2, FRY, FUT1, FYB1, GBP6, GHR, GJC1, GLYATL1B, GLYATL2, GMPR, GNA15, GNAI1, GNG11, GPR151, GPR176, GPSM1, GRHL1, GRIA1, GRIA4, GRIK4, GRM3, GRM8, H1-4, H4C2, HACD1, HAPLN3, HAVCR1, HAVCR2, HBA1, HCAR1, HES4, HLA-DPB1, HLF, HLX, HMHB1, HOMER2, HPCA, HSBP1L1, HSD17B1, HTR3B, HUNK, HYKK, IFITM3, IGDCC4, IGF1, IL10, IL11RA, IL12B, IL23R, IL6R, INAVA, INPP5J, IRX5, ITGA5, ITGAM, ITGB3, ITGB5, ITIH3, ITPKB, JPH4, JUP, KASH5, KATNAL2, KAZALD1, KBTBD12, KCNA6, KCNE4, KCNJ2, KCNK6, KCNK9, KCNMB1, KCNN2, KIF16B, KIF5C, KLF7, KLHDC7B, KRT7, LAMB2, LAMP5, LCK, LEAP2, LEUTX, LGALS14, LGSN, LHFPL6, LHX2, LIMS2, LMO2, LMO7, LNX1, LOXL2, LPAR3, LPIN1, LRGUK, LST1, LUZP1, LYL1, LYLDT1, MAGEB1, MAGI1, MAP3K1, MAP4K4, MAPK13, MCC, MCOLN3, MED12L, MEP1B, MFAP3L, MGAT4A, MGST2, MICAL2, MICAL3, MIOX, MLLT11, MOCS1, MPP1, MSH4, MSRB3, MXRA7, MYF6, MYO5B, NAP1L5, NCALD, NEIL1, NFATC4, NHSL1, NINJ2, NINL, NKAPL, NKD1, NKX3-1, NLRP13, NLRP7, NMNAT3, NR3C2, NRG3, NRXN3, NT5E, NTNG1, NTPCR, OAF, OAZ3, OR10G2, OR52N4, OSBPL6, OTOF, P2RY12, PACSIN1, PAG1, PAH, PALLD, PARD6G, PAX6, PCBP3, PCDHGA5, PCDHGA6, PCDHGA7, PCDHGB4, PCED1B, PDE2A, PDGFB, PEAK1, PEAK3, PFN2, PGM2L1, PHLDA1, PKD1L3, PLAU, PLCD3, PLD4, PLEKHA7, PLEKHH1, PLEKHN1, PLPP1, PLPP2, PMEPA1, POLN, POMC, PPEF1, PPFIA3, PPIC, PPP1R3C, PRDM12, PRDM8, PRKCZ, PRKD3, PRL, PRR22, PRR29, PRSS16, PSTPIP1, PTAFR, PTK2, PTK7, PTPRK, PTPRM, PWP2, QPCT, RAB31, RAB36, RAB38, RAB39A, RAB42, RAPGEF3, RASAL1, RASGRF1, RAX2, RBPMS2, RGS17, RHOBTB2, RHOU, RIMKLB, ROBO3, RPRM, RPS26, S100A4, S100A9, SAA2, SAMD10, SAMD12, SBSN, SCG5, SCIN, SCN11A, SCN1B, SCN4B, SCUBE2, SDC1, SECTM1, SELP, SEMA3G, SEMA5A, SERPINA6, SERPINE1, SERTM2, SESN3, SH2D2A, SH2D7, SH3BP5, SHANK2, SIGLEC10, SIGLEC16, SIGMAR1, SLC22A15, SLC23A2, SLC24A3, SLC35F3, SLC49A3, SLC52A1, SLC60A1, SLCO3A1, SLFN11, SMKR1, SMO, SMPDL3A, SNX7, SOWAHB, SOX18, SPATA3, SPATA32, SPATC1, SPHK1, ST3GAL5, STEAP1B, STKLD1, SUSD4, SYCP2, SYT5, SYT8, TANC1, TBC1D2, TBC1D30, TBC1D4, TDRD9, TENT5B, TERT, TGFB1I1, TIAM1, TIMD4, TJP1, TLDC2, TLL2, TMCC2, TMEM119, TMEM221, TMEM266, TMEM273, TMEM278, TMPRSS6, TNFRSF10A, TNFRSF10D, TNFRSF1A, TNFRSF21, TNFSF15, TNFSF4, TNNI2, TPBG, TREM1, TTC24, TTC28, TTC34, TTYH3, TUBB6, TYW1B, UFSP1, UGT2A3, UGT2B7, UGT3A1, UNC13C, VAT1L, VPS9D1, VWA7, WDR86, WHRN, WNT9A, WWC3, ZAP70, ZBTB10, ZBTB22, ZNF221, ZNF318, ZNF385A, ZNF418, ZNF433, ZNF469, ZNF471, ZNF521, ZNF618, ZNF90, ZNF93

Column: 41398_2025_3573_MOESM2_ESM.xlsx-10_predictors-Genename
Genes (9): DDAH2, GJC1, INPP5D, LCK, LMO7, LYL1, PAG1, SNX8, TBC1D4
